Gene lists read by software from the paper's tables and supplementary files (Rummagene). Names were converted to human gene symbols, whatever the organism studied; row order is not kept.

Genes (2430): AAMDC, ABCA10, ABCA5, ABCB10, ABCD2, ABCD3, ABCF2, ABHD10, ABHD11, ABHD17C, ABI1, ABI2, ABRAXAS1, ACAA2, ACAT2, ACIN1, ACLY, ACO1, ACOT11, ACP1, ACSS2, ACTB, ACTL6A, ACTR1A, ACTR2, ACTR3, ACTR5, ACTR6, ADD1, ADD3, ADGRD1, ADH5, ADIPOR1, ADPRS, ADRM1, AFAP1, AFF2, AFG2B, AGO1, AGO2, AGPAT5, AGPS, AGTPBP1, AGTR1, AHCYL1, AHDC1, AK5, AK6, AKAP7, AKIP1, AKIRIN1, AKIRIN2, AKR1A1, AKR7A2, AKT1, ALDH18A1, ALDH7A1, ALDH9A1, ALDOC, ALG12, ALG2, ALG5, ALG6, ALG8, ALKBH1, ALKBH2, ALKBH5, ALX4, ALYREF, AMD1, AMZ2, ANAPC11, ANAPC4, ANKLE2, ANKRD49, ANKRD52, ANP32A, ANP32B, ANP32E, ANXA5, ANXA6, AP1B1, AP1S2, AP2B1, AP2M1, AP2S1, AP3S1, APCDD1, APCDD1L, APEX2, API5, APIP, APLF, APMAP, APOLD1, APOO, APTX, AQR, ARF5, ARF6, ARFGAP2, ARG2, ARHGAP10, ARHGAP11A, ARHGAP19, ARHGAP24, ARHGAP28, ARHGAP33, ARHGAP42, ARHGDIB, ARHGEF10, ARID1A, ARK2N, ARL1, ARL2, ARL4A, ARL4D, ARL5B, ARL6IP1, ARL8B, ARNT, ARPC4, ARPC4-TTLL3, ARPC5, ARPC5L, ARRB2, ARSJ, AS3MT, ASF1A, ASF1B, ASGR1, ASIC4, ASNSD1, ASPH, ASRGL1, ASTE1, ATAD2, ATG12, ATG3, ATG4C, ATIC, ATOH8, ATP1B3, ATP2A2, ATP5F1A, ATP5F1B, ATP5F1C, ATP5MC3, ATP5MG, ATP5MJ, ATP5MK, ATP5PB, ATP5PO, ATRAID, ATRX, ATXN10, ATXN1L, ATXN2L, AUNIP, AURKA, AURKB, AUTS2, AZI2, BACC1, BAG3, BAG4, BAG5, BAIAP2, BANF1, BARD1, BASP1, BAZ1B, BBS10, BBS4, BCAS2, BCKDK, BCL2L1, BCL2L12, BCL7A, BCL7B, BEND3, BIRC5, BLM, BLMH, BMAL1, BMI1, BMP2, BMS1, BOD1, BORA, BPGM, BRCA1, BRIP1, BRIX1, BRMS1, BTBD1, BTBD2, BTF3, BUB1, BUD13, BZW1, BZW2, C11orf58, C11orf87, C12orf75, C14orf119, C14orf93, C17orf58, C18orf54, C1D, C1QBP, C1QL1, C1QL3, C3orf70, C4orf33, C5orf22, C5orf34, C8orf76, C8orf88, CAB39, CACHD1, CACYBP, CADM2, CALR, CAND1, CAP1, CAP2, CAPRIN1, CAPZA1, CAPZB, CARD10, CARMIL1, CASC3, CASP8AP2, CBLN2, CBX1, CBX4, CBX5, CCAR1, CCAR2, CCDC117, CCDC121, CCDC138, CCDC15, CCDC18, CCDC28A, CCDC28B, CCDC59, CCDC85C, CCDC88B, CCDC97, CCM2, CCNA2, CCNB1, CCNB2, CCNC, CCNE1, CCNF, CCNJ, CCNL1, CCNQ, CCT2, CCT4, CCT5, CCT6A, CCT8, CD302, CD38, CDADC1, CDC123, CDC20, CDC23, CDC25A, CDC25B, CDC25C, CDC26, CDC27, CDC40, CDC42, CDC45, CDC5L, CDC6, CDC7, CDCA2, CDCA3, CDCA4, CDCA5, CDCA7, CDCA8, CDH10, CDH18, CDH7, CDIPT, CDK1, CDK11B, CDK16, CDK2, CDK2AP2, CDK4, CDK6, CDK7, CDK9, CDKAL1, CDKN2C, CDKN2D, CDKN3, CDO1, CDT1, CEBPG, CECR2, CELF1, CELF3, CELF4, CENPA, CENPC, CENPE, CENPI, CENPM, CENPN, CENPO, CENPQ, CENPS, CENPS-CORT, CENPU, CEP112, CEP152, CEP192, CEP20, CEP290, CEP295, CEP55, CEP63, CEP70, CEP76, CEP78, CEP85, CEP95, CERKL, CERT1, CFAP20, CFAP20DC, CFDP1, CFL2, CGGBP1, CGN, CHAF1A, CHAF1B, CHAMP1, CHCHD2, CHCHD3, CHCHD7, CHD7, CHD8, CHEK1, CHERP, CHMP7, CHRAC1, CHRNB4, CHRND, CHRNG, CHTOP, CIB2, CIBAR1, CINP, CIP2A, CIRBP, CIT, CITED1, CITED2, CKAP2, CKAP2L, CKAP4, CKAP5, CKS1B, CKS2, CLCN5, CLP1, CLPP, CLSPN, CLTA, CLTB, CLTCL1, CMC2, CMC4, CMTM4, CMTM7, CMTR1, CNBP, CNOT1, CNOT10, CNOT11, CNOT12, CNOT9, CNTLN, CNTNAP2, CNTRL, COA1, COA4, COA6, COBLL1, COG1, COG4, COL12A1, COL13A1, COL14A1, COL1A1, COLEC12, COLGALT1, COMMD3-BMI1, COMMD4, COP1, COPA, COPB1, COPB2, COPRS, COPS2, COPS3, COPS8, COQ5, CORO1A, CORO1C, CORO6, COX11, COX8A, CPAP, CPLX1, CPLX2, CPOX, CPSF3, CPSF4, CPSF6, CPSF7, CRB1, CREB3L2, CRLF3, CRNKL1, CRYBG3, CS, CSDE1, CSE1L, CSK, CSNK1A1, CSNK2A2, CSRP2, CSTF2T, CSTF3, CTCF, CTDNEP1, CTDP1, CTDSPL, CTDSPL2, CTH, CTNNA1, CTNNAL1, CTNNB1, CTNNBIP1, CTNNBL1, CTNND2, CTPS1, CTR9, CTSV, CUL3, CUL4B, CWC15, CWC22, CWC25, CWC27, CWF19L1, CWF19L2, CXXC1, CXXC5, CXorf38, CYB5A, CYB5B, CYB5R3, CYC1, CYCS, CYP51A1, CYREN, CZIB, DAB2IP, DAD1, DAP, DAP3, DARS2, DBN1, DBR1, DCAF12, DCAF13, DCAF15, DCAF16, DCAF6, DCAKD, DCLRE1A, DCLRE1B, DCP1A, DCTD, DCTN1, DCTN2, DDAH2, DDIAS, DDX1, DDX10, DDX18, DDX20, DDX23, DDX27, DDX39A, DDX39B, DDX46, DDX47, DDX50, DDX52, DDX56, DECR1, DENND2B, DENND2C, DEPDC1, DERA, DERL1, DESI1, DET1, DGCR8, DGKB, DGKZ, DGUOK, DHCR24, DHCR7, DHFR, DHRS7, DHTKD1, DHX8, DHX9, DIABLO, DIAPH1, DIMT1, DISP3, DLAT, DLD, DLG2, DLG4, DLGAP3, DLGAP5, DLL1, DMAP1, DNA2, DNAJA1, DNAJB1, DNAJB11, DNAJC11, DNAJC7, DNAJC8, DNAJC9, DNASE2, DNM2, DNMT1, DNMT3B, DNTTIP1, DNTTIP2, DOCK9, DOHH, DOLPP1, DONSON, DPF1, DPF2, DPH5, DPM1, DPP9, DPY30, DPYD, DR1, DRAP1, DRAXIN, DRD2, DRG1, DSCC1, DSEL, DSN1, DTD1, DTL, DTNB, DTNBP1, DTYMK, DUT, DVL2, DYNC1LI1, DYNLL1, DYNLRB1, DYRK4, DZIP3, E2F1, E2F2, E2F7, E2F8, EBF2, EBNA1BP2, ECD, ECI1, ECPAS, ECRG4, EEA1, EED, EEF1AKMT2, EEF1E1, EEIG1, EEPD1, EFCAB11, EFHD2, EFNA5, EFNB2, EHD2, EIF1, EIF2B1, EIF2B3, EIF2S1, EIF2S2, EIF2S3, EIF3A, EIF3B, EIF3E, EIF3H, EIF3M, EIF4A1, EIF4A3, EIF4E, EIF4E2, EIF4E3, EIF4EBP2, EIF4G2, EIF4H, EIF5, EIF5A, EIF5AL1, EIF5B, EIF6, ELAVL1, ELL2, ELMOD1, ELOF1, ELOVL5, ELP5, EMB, EMC1, EMC2, EMC3, EMC8, EME1, EML3, ENDOG, ENO1, ENOPH1, ENOX2, ENTPD6, EPAS1, EPB41L4A, EPB41L5, EPHA3, EPS8, ERBIN, ERCC6L, ERH, ERI1, ERI3, ERP44, ESF1, ESPL1, ETFA, EWSR1, EXOSC10, EXOSC2, EXOSC3, EXOSC8, EXOSC9, EYA2, EYA3, EZH2, EZR, FABP5, FADS1, FAF1, FAM107B, FAM117A, FAM120A, FAM120AOS, FAM120B, FAM133A, FAM184A, FAM222B, FAM78B, FAM89B, FANCA, FANCC, FANCE, FANCG, FANCI, FARP2, FARSA, FARSB, FASTKD1, FBXL14, FBXL18, FBXO21, FBXO30, FBXO33, FBXO45, FBXO5, FBXW8, FCF1, FDFT1, FDPS, FEM1A, FEN1, FERRY3, FGD6, FGFBP3, FGFR1OP2, FGFR2, FH, FHIP1A, FHL2, FIGNL1, FIGNL2, FILIP1L, FIP1L1, FIRRM, FKBP3, FKBP5, FKBPL, FKRP, FLNB, FMC1-LUC7L2, FMN2, FN3KRP, FNBP4, FOSB, FOXK1, FOXM1, FRG1, FRRS1, FSTL5, FTO, FTSJ3, FUBP3, FUS, FUT8, FYN, FZR1, G2E3, G3BP2, GABPA, GABPB1, GABRQ, GADD45GIP1, GALNT13, GALNT5, GAR1, GAS1, GATAD1, GATM, GCA, GCAT, GCDH, GDI2, GEM, GEMIN2, GEMIN6, GEMIN8, GEN1, GFER, GFM1, GFRA1, GGA3, GGCT, GGCX, GGH, GGPS1, GGT1, GID8, GINS1, GINS2, GINS3, GINS4, GIPC1, GK, GKAP1, GLA, GLI1, GLIS1, GLIS2, GLMN, GLO1, GLOD4, GLRX2, GLRX3, GLRX5, GLTP, GLUD1, GLUL, GLYR1, GM2A, GMEB1, GMNN, GMPPA, GMPS, GNA13, GNAI2, GNAI3, GNB1, GNG5, GNL2, GOLPH3L, GOT1, GPAA1, GPATCH11, GPATCH3, GPATCH4, GPBP1, GPC6, GPM6B, GPN3, GPRC5B, GPS2, GPSM2, GRAMD1C, GRK5, GRK6, GRM4, GRPEL2, GSE1, GSR, GTF2A2, GTF2E2, GTF2F1, GTF2F2, GTF2H2, GTF2H2C, GTF2H5, GTF3C1, GTF3C3, GTF3C6, GTPBP10, GTPBP4, GTPBP8, GTSE1, GUCY1A2, GUCY1B1, GUF1, GUSB, GYG1, H1-10, H2AZ1, H2AZ2, H3-3B, H3-5, HACE1, HADH, HAND2, HAPSTR1, HAT1, HAUS1, HAUS2, HAUS3, HAUS4, HAUS5, HAUS6, HAUS8, HCFC1R1, HDAC1, HDAC2, HDAC3, HDGF, HDIP1, HELLS, HELZ, HES6, HIC2, HIKESHI, HILPDA, HIRIP3, HJURP, HM13, HMBS, HMCES, HMG20A, HMGB1, HMGB2, HMGCR, HMGCS1, HMGN1, HMMR, HMOX2, HNRNPA0, HNRNPA1, HNRNPA1L3, HNRNPA2B1, HNRNPA3, HNRNPAB, HNRNPC, HNRNPD, HNRNPF, HNRNPH1, HNRNPK, HNRNPL, HNRNPLL, HNRNPM, HNRNPR, HNRNPU, HNRNPUL1, HOMER1, HOMER3, HOXD13, HOXD8, HPCA, HPF1, HPRT1, HRAS, HRK, HS3ST3A1, HS3ST5, HSCB, HSD17B7, HSDL2, HSP90AA1, HSP90AB1, HSP90B1, HSPA14, HSPA1A, HSPA1B, HSPA8, HSPA9, HSPD1, HSPE1, HSPE1-MOB4, HSPH1, HTATSF1, HTR3A, HTR7, HUNK, HYCC1, HYOU1, IARS2, ICE1, IDH1, IDI1, IFFO2, IFI44, IFI44L, IFRD1, IFRD2, IFT25, IFT46, IFT52, IGDCC3, IGF2BP1, IGFBP5, IGFBPL1, IGSF11, IKZF1, IKZF4, ILF2, ILF3, ILKAP, ILRUN, IMMT, INCENP, ING3, ING5, INHBE, INKA1, INPP5A, INPP5E, INPP5F, INSIG1, INTS13, INTS5, INTS6L, INTS8, IPO11, IPO7, IQCB1, IRAK1, IRAK4, IRS1, ISG20L2, ISOC1, ISY1, ISY1-RAB43, ITCH, ITGA9, ITGAE, ITPRID2, ITPRIPL2, ITSN1, JMJD8, JPT2, KANSL2, KARS1, KAT5, KAT7, KATNA1, KCNG1, KCNH3, KCNH7, KCNJ2, KCNS3, KCTD17, KCTD2, KCTD3, KDM1A, KDR, KHDRBS1, KHSRP, KIAA0586, KIAA1191, KIAA1217, KIAA1586, KIAA1614, KIF14, KIF15, KIF18A, KIF18B, KIF20A, KIF20B, KIF21A, KIF22, KIF23, KIF2C, KIF3B, KIF4A, KIF5B, KIFBP, KIFC1, KIN, KIRREL1, KIRREL2, KLF12, KLF6, KLHDC10, KLHDC3, KLHL14, KLHL18, KMT2D, KMT5A, KNL1, KNSTRN, KNTC1, KPNA2, KPNB1, KRAS, KRI1, KRT10, L3HYPDH, L3MBTL3, LACTB2, LAGE3, LARP1, LARP4, LARP7, LAS1L, LDB2, LDHA, LDHB, LDLR, LDLRAD3, LEO1, LFNG, LHX2, LHX9, LIAS, LIG1, LIMS1, LIN52, LIX1, LLPH, LMAN1, LMNB1, LNX2, LOC102724594, LOXL2, LPIN1, LPIN2, LRFN1, LRR1, LRRC1, LRRC20, LRRC28, LRRC40, LRRC42, LRRC49, LRRC59, LRRCC1, LRWD1, LSG1, LSM2, LSM3, LSM5, LSM8, LSS, LTV1, LUC7L, LUC7L2, LYAR, LYN, LYPD6, MACROH2A1, MAD2L1BP, MAD2L2, MAGED1, MAGI1, MAGOH, MAGOHB, MALSU1, MAMDC2, MANBAL, MANEA, MAP1A, MAP1LC3C, MAP7D3, MAPK1, MAPK3, MAPKAP1, MAPKAPK2, MAPRE1, MARCHF8, MARCKS, MARK2, MASTL, MAT2B, MATN2, MATR3, MBD4, MBD6, MBIP, MCAT, MCM10, MCM2, MCM3, MCM4, MCM5, MCM6, MCM7, MCM8, MCM9, MCMBP, MCRIP1, MCRS1, MCTS1, MCUB, MDC1, MDH1, MEA1, MECR, MED10, MED16, MED18, MED19, MED20, MED27, MED29, MED6, MED8, MED9, MELK, METAP2, METTL13, METTL16, METTL17, METTL23, METTL2B, MEX3C, MFAP1, MFAP2, MFNG, MGAT2, MGME1, MIDN, MINPP1, MIS12, MIS18A, MIS18BP1, MITD1, MIX23, MKI67, MKKS, MKLN1, MLF1, MLH1, MLLT1, MLST8, MLXIPL, MMACHC, MMADHC, MME, MMS22L, MMUT, MNAT1, MOB4, MON1B, MORC3, MORF4L2, MPC2, MPHOSPH10, MPP1, MPRIP, MPV17L2, MRAP2, MRFAP1, MRM3, MRPL1, MRPL11, MRPL12, MRPL13, MRPL15, MRPL18, MRPL2, MRPL20, MRPL21, MRPL22, MRPL3, MRPL35, MRPL37, MRPL4, MRPL42, MRPL44, MRPL47, MRPL9, MRPS10, MRPS16, MRPS18C, MRPS22, MRPS23, MRPS30, MRPS33, MRPS9, MRTO4, MSH2, MSH6, MSI1, MSL2, MSMO1, MTBP, MTCH1, MTCH2, MTCP1, MTERF3, MTFP1, MTFR1, MTFR2, MTHFD2, MTIF3, MTMR10, MTRFR, MTRR, MTX2, MUC5AC, MUL1, MUTYH, MVK, MYB, MYBL2, MYCBP, MYCL, MYDGF, MYEF2, MYG1, MYL12A, MYL12B, MYO16, MYOG, MZT1, NAA10, NAA15, NAA30, NAA40, NAA50, NABP2, NAF1, NAIF1, NANP, NANS, NAP1L1, NAPA, NARS1, NASP, NBN, NBPF1, NCALD, NCAPD3, NCAPG, NCAPG2, NCAPH2, NCBP2, NCK2, NCOA5, NCOA6, NCOR2, NDC80, NDE1, NDUFA8, NDUFAB1, NDUFAF4, NDUFAF5, NDUFB6, NDUFB8, NDUFC2, NDUFS8, NDUFV2, NECAB1, NECTIN1, NECTIN3, NEIL3, NEK2, NEK4, NEK9, NEMP2, NES, NET1, NETO2, NEUROD1, NEUROD4, NEXN, NF2, NFATC2IP, NFATC3, NFATC4, NFIL3, NFKB1, NFKB2, NFYB, NFYC, NGDN, NGF, NGFR, NGLY1, NGRN, NHLH1, NHSL1, NIBAN1, NIF3L1, NIFK, NIN, NIP7, NIPA2, NIPSNAP2, NIT2, NKX6-1, NLE1, NME7, NMU, NOC2L, NOC3L, NOD1, NOL10, NOL11, NOL6, NOL9, NOM1, NONO, NOP14, NOP56, NOP58, NOTUM, NPC2, NPEPPS, NPM1, NPRL3, NR2F2, NR3C1, NR3C2, NRARP, NRDC, NRF1, NRIP1, NRM, NRP2, NSA2, NSD2, NSDHL, NSL1, NSMCE1, NSUN2, NSUN5, NT5C3A, NT5DC2, NT5DC3, NTAN1, NTAQ1, NTMT1, NTNG1, NUB1, NUCKS1, NUCLEOLIN, NUDCD1, NUDT1, NUDT4, NUF2, NUFIP1, NUP107, NUP155, NUP160, NUP205, NUP214, NUP37, NUP43, NUP62, NUP85, NUP88, NUP93, NUSAP1, NVL, NXF1, NXPH1, NXT1, OAZ2, ODC1, ODF2, OLFM1, OLFML2B, OLFML3, OMA1, OPA1, ORC1, ORC3, ORC5, OSGEP, OSGEPL1, OSTC, OXNAD1, OXR1, OXTR, P3H1, P4HB, PA2G4, PABIR2, PABPN1, PAF1, PAG1, PAICS, PAIP1, PAK1IP1, PAK4, PALM2AKAP2, PAPOLA, PAPSS1, PARK7, PARL, PARP1, PARP2, PATL1, PAXIP1, PBK, PBX2, PCBP1, PCBP2, PCDH18, PCDH19, PCF11, PCGF3, PCLAF, PCNA, PCNT, PCSK5, PCSK6, PDAP1, PDCD11, PDCD5, PDE5A, PDE7A, PDGFC, PDHA1, PDIA4, PDIA6, PDLIM1, PDLIM3, PDPK1, PDRG1, PEA15, PECR, PEDS1-UBE2V1, PEF1, PEG10, PELI2, PEX19, PEX2, PEX3, PFDN1, PFN1, PGAM1, PGAM5, PGBD5, PGK1, PGM1, PGM2, PGM3, PGP, PHAX, PHB1, PHB2, PHC2, PHF1, PHF10, PHF12, PHF14, PHF19, PHF21B, PHF3, PHF5A, PHLDB2, PIF1, PIGA, PIGO, PIGP, PIGS, PIGU, PIK3C2B, PIM1, PIMREG, PIN4, PINX1, PITHD1, PITRM1, PKD1, PKDCC, PKMYT1, PLAA, PLAC8, PLAGL2, PLCB3, PLCE1, PLEKHF2, PLEKHM2, PLEKHO1, PLEKHO2, PLGRKT, PLK1, PLK4, PLOD2, PLPBP, PLPPR4, PLRG1, PLSCR1, PLXNA4, PMM1, PMVK, PNRC2, PODNL1, POGLUT2, POGZ, POLA1, POLA2, POLD3, POLE2, POLE3, POLQ, POLR1F, POLR1H, POLR2B, POLR2C, POLR2D, POLR2E, POLR2G, POLR2H, POLR3C, POLR3F, POLR3G, POLR3K, POM121, POM121C, POMP, POP5, POT1, POU2F1, POU4F1, PPA2, PPARD, PPARG, PPARGC1A, PPFIA4, PPIA, PPIB, PPID, PPIG, PPIH, PPIL1, PPIL2, PPIL3, PPM1E, PPM1G, PPP1CA, PPP1CB, PPP1R17, PPP1R2, PPP1R35, PPP1R7, PPP2CA, PPP2CB, PPP2R1B, PPP2R2B, PPP2R5D, PPP2R5E, PPP4C, PPP4R2, PPP4R3A, PPP4R3B, PPP5C, PPP6C, PPRC1, PPWD1, PRADC1, PRC1, PRCC, PRDM8, PRDX3, PRDX4, PRELID1, PRELID3B, PREP, PREX1, PREX2, PRIM1, PRIM2, PRIMPOL, PRKACA, PRKCI, PRKD3, PRKDC, PRKRA, PRMT5, PRMT9, PROKR1, PROSER1, PRP4K, PRPF19, PRPF38A, PRPF38B, PRPF4, PRPF40A, PRPSAP2, PRR5L, PRSS35, PRX, PSIP1, PSMA1, PSMA2, PSMA3, PSMA4, PSMA6, PSMB1, PSMB2, PSMB3, PSMB4, PSMB6, PSMB7, PSMC1, PSMC2, PSMC3, PSMC3IP, PSMC4, PSMC5, PSMC6, PSMD1, PSMD10, PSMD11, PSMD13, PSMD14, PSMD3, PSMD6, PSMD7, PSMD8, PSME3, PSMF1, PSMG1, PSPC1, PSPH, PSRC1, PTCD1, PTGES3, PTGFR, PTP4A2, PTPA, PTPN14, PTPN2, PTPRF, PTTG1, PTX3, PUF60, PUM3, PUS3, PXDNL, PXN, PYGB, PYM1, QKI, QRSL1, QSER1, QTMAN, R3HCC1, R3HDM2, RAB10, RAB15, RAB1A, RAB1B, RAB27A, RAB28, RAB29, RAB32, RAB33B, RAB35, RAB5IF, RAB8A, RAB9A, RABEPK, RABGAP1L, RAC1, RACGAP1, RAD1, RAD17, RAD18, RAD21, RAD23B, RAD51, RAD51AP1, RAD51C, RAD54B, RAD9A, RAE1, RAN, RANBP1, RANGAP1, RANGRF, RAP1A, RAP2C, RAPGEF5, RAPH1, RARS1, RARS2, RASL11A, RASSF3, RBBP4, RBBP7, RBFA, RBIS, RBL1, RBM10, RBM12, RBM14, RBM14-RBM4, RBM15B, RBM17, RBM22, RBM24, RBM28, RBM3, RBM34, RBM39, RBM42, RBMX, RBMX2, RBPMS, RBX1, RCC1, RCC1L, RCC2, RCOR2, RDH10, RDH11, RDX, RECQL, RECQL4, REEP3, REEP6, RELN, RERG, RESF1, REXO5, RFC1, RFC2, RFC3, RFC4, RFC5, RFTN1, RFX2, RFXAP, RGS2, RGS7, RHBDL3, RHOA, RHOB, RHOU, RIDA, RIIAD1, RIMOC1, RIOK2, RLIG1, RMDN1, RMDN3, RMI1, RMND1, RNASEH1, RNASEH2A, RNASEH2B, RND3, RNF114, RNF121, RNF13, RNF139, RNF168, RNF17, RNF185, RNF2, RNF20, RNF26, RNF31, RNF34, RNF4, RNF8, RNGTT, RNH1, RNPS1, ROBO2, ROCK1, ROCK2, RORB, RPA1, RPA2, RPA3, RPF1, RPF2, RPL36AL, RPP25, RPP30, RPRD1B, RPRM, RRH, RRM1, RRM2, RRP1B, RRP7A, RSL1D1, RSRC2, RTCB, RTF2, RTKN2, RTN3, RTN4RL2, RTRAF, RTTN, RUMY1, RUMY2, RUMY3, RUMY4, RUNX1T1, RUVBL1, RWDD1, RWDD2B, RWDD4, RYBP, S100A13, SAAL1, SACK1D, SAE1, SAFB, SAFB2, SALL1, SAMD1, SAP18, SAPCD2, SAR1A, SART1, SART3, SAV1, SAXO6, SBDS, SCAPER, SCLT1, SCN3A, SCN3B, SDHB, SDHC, SDHD, SDK1, SEC11A, SEC13, SEC22C, SEC23A, SEC61B, SEC61G, SECISBP2, SEH1L, SEM1, SEMA3C, SENP1, SENP3, SENP7, SEPHS1, SERP1, SERPINE2, SERPING1, SERTAD3, SERTM1, SET, SETD5, SETMAR, SEZ6, SF1, SF3A1, SF3A3, SF3B1, SF3B2, SF3B3, SF3B4, SFPQ, SGO1, SGO2, SH3BP4, SH3GLB2, SHB, SHCBP1, SHD, SHF, SHMT1, SHQ1, SHROOM1, SIAH1, SIKE1, SINHCAF, SIPA1L2, SIPA1L3, SIRT1, SIVA1, SIX1, SIX2, SKA1, SKA2, SKA3, SKP2, SLAIN1, SLBP, SLC17A7, SLC25A10, SLC25A12, SLC25A15, SLC25A28, SLC25A3, SLC25A32, SLC25A33, SLC25A37, SLC25A48, SLC2A1, SLC31A1, SLC35B1, SLC35G1, SLC38A12, SLC39A7, SLC44A3, SLC5A3, SLC66A3, SLC6A2, SLC7A5, SLC9A1, SLIRP, SLK, SLTM, SLX9, SMAD5, SMARCA4, SMARCA5, SMARCAL1, SMARCD1, SMARCD2, SMARCE1, SMC1A, SMC2, SMC3, SMC4, SMC5, SMC6, SMG7, SMG8, SMIM15, SMN1, SMN2, SMS, SMTN, SMTNL2, SMU1, SMYD5, SNAI1, SNAPC3, SNAPC5, SNCG, SNF8, SNRNP25, SNRNP40, SNRPA1, SNRPB, SNRPB2, SNRPC, SNRPD1, SNRPD2, SNRPD3, SNRPE, SNRPF, SNRPG, SNTB1, SNW1, SNX11, SNX3, SNX5, SNX8, SOAT1, SOCS2, SOD2, SP1, SP3, SP8, SPAG5, SPARC, SPC24, SPC25, SPCS2, SPDL1, SPDYA, SPOP, SPRY1, SPRYD7, SQLE, SRCAP, SRD5A3, SREBF2, SREK1, SRF, SRFBP1, SRI, SRP19, SRP9, SRPRA, SRR, SRRM1, SRRM4, SRRT, SRSF1, SRSF10, SRSF11, SRSF12, SRSF2, SRSF3, SRSF4, SRSF6, SRSF7, SSB, SSBP1, SSR2, SSR3, SSRP1, ST6GALNAC5, STAC3, STAG2, STAM, STAMBP, STAT5B, STIL, STIMATE, STIMATE-MUSTN1, STIP1, STK24, STK3, STK40, STMN1, STOML2, STRAP, STRN3, STT3A, STX18, STX1A, STXBP1, STYXL1, SUB1, SUCLA2, SUCLG1, SUGT1, SULF1, SUPT16H, SUPT4H1, SURF2, SURF4, SUV39H1, SUV39H2, SVBP, SVEP1, SWAP70, SYAP1, SYNCRIP, SYNE2, SYNGAP1, SYPL2, SYT6, SYT7, SYTL4, SZRD1, TACC1, TACC3, TACO1, TADA2A, TADA3, TAF15, TAF1A, TAF1B, TAF2, TAF5, TAFA3, TALDO1, TAMALIN, TANC1, TAPT1, TARDBP, TARS2, TAS2R3, TATDN1, TATDN3, TBC1D10B, TBC1D19, TBC1D2B, TBC1D31, TBCE, TBCK, TBP, TBPL1, TCEAL9, TCF12, TCF19, TCOF1, TCP1, TDG, TDP1, TDP2, TEAD4, TEDC2, TENM2, TERF2, TET3, TEX261, TFAM, TFAP4, TFDP1, TFG, TGFB3, TGFBR2, TGFBR3, THAP1, THOC1, THOC7, THSD7B, THSD8, THYN1, TIA1, TIAM2, TICRR, TIGD2, TIMCC, TIMM17A, TIMM23, TIMM44, TIMM50, TIMM9, TIPE1, TIPIN, TIPRL, TJP2, TK1, TLK2, TLN1, TMCC3, TMCO1, TMED2, TMEFF2, TMEM109, TMEM11, TMEM126A, TMEM126B, TMEM141, TMEM161A, TMEM216, TMEM222, TMEM256, TMEM39A, TMEM39B, TMEM43, TMEM45A, TMEM51, TMEM70, TMEM74, TMEM79, TMEM97, TMOD3, TMPO, TMSB15A, TMSB15B, TMTC1, TMX1, TMX2, TNIP2, TNPO3, TOMM22, TOMM5, TOMM70, TOP1, TOP2A, TOP3A, TOR2A, TOX4, TP53BP2, TP53I11, TP73, TPI1, TPM1, TPM3, TPM4, TPP1, TPRKB, TPX2, TRA2A, TRA2B, TRAIP, TRAM1, TREX2, TRHDE, TRIM13, TRIM24, TRIM28, TRIM4, TRMT10C, TRMT13, TRMT1L, TRMT2A, TRMT6, TRMT61B, TRMU, TRNAU1AP, TROAP, TRPA1, TRPC3, TRPM3, TSHZ1, TSLIG3B, TSN, TSNAX, TSPAN15, TSPAN18, TSPAN9, TSR2, TTC23, TTC38, TTC9C, TTI2, TTK, TTLL7, TUBA1B, TUBB4B, TUBD1, TUBG1, TUBGCP2, TWF2, TXLNG, TXN2, TXNDC9, TXNIP, TXNL1, TYMS, TYW1B, TYW3, U2AF2, UBA1, UBA2, UBAP2, UBAP2L, UBE2D3, UBE2F, UBE2I, UBE2L3, UBE2L6, UBE2M, UBE2R2, UBE2S, UBE2T, UBE2V1, UBE2V2, UBFD1, UBN1, UBQLN1, UBR7, UBTF, UCHL3, UCHL5, UCK1, UCP2, UFM1, UFSP2, UGDH, UGP2, UHRF1, UMPS, UNC119, UNC119B, UPF1, UPF3B, UQCRC1, UQCRC2, UQCRFS1, USB1, USP1, USP14, USP22, USP24, USP39, USP47, USP7, UTP11, UTP18, UTP20, UTP4, UTP6, VAMP3, VAPA, VAT1L, VCF1, VCL, VCPKMT, VDAC3, VEGFC, VEGFD, VGLL3, VIRMA, VPS25, VPS29, VPS37B, VPS4A, VRK1, VRK3, VSTM2A, WAPL, WBP4, WDCP, WDFY4, WDHD1, WDR17, WDR41, WDR75, WDR76, WDR89, WIPF1, WIPF2, WNT5A, WRAP53, WRAP73, XBP1, XKR8, XPO1, XPO6, XPO7, XPOT, XRCC3, XRCC4, XRCC5, XRCC6, XTBD1, YAE1, YAP1, YARS2, YEATS4, YIF1A, YKT6, YLPM1, YME1L1, YTHDF2, YWHAB, YWHAE, YWHAG, YWHAH, YWHAQ, ZBED5, ZBTB14, ZC3H13, ZC3HC1, ZCCHC17, ZCCHC24, ZCCHC3, ZCCHC7, ZCCHC9, ZCRB1, ZDHHC12, ZDHHC13, ZDHHC18, ZDHHC3, ZDHHC6, ZEB1, ZFAND2B, ZFAND6, ZFPM2, ZFYVE21, ZHX1-C8orf76, ZMIZ1, ZNF100, ZNF106, ZNF143, ZNF207, ZNF22, ZNF267, ZNF273, ZNF326, ZNF343, ZNF367, ZNF384, ZNF385D, ZNF410, ZNF423, ZNF438, ZNF503, ZNF507, ZNF609, ZNF787, ZNF92, ZNHIT6, ZNRD2, ZNRF3, ZPR1, ZSCAN21, ZW10, ZWINT, ZZEF1
Column: 41467_2023_38747_MOESM9_ESM.xlsx-KHSRP_KD_genes_down-gene_name
Caption: differentially expressed genes affected by circARID1A knockdown (p < 1e−16; Fig. 6f, Supplementary Data **7**)  Supplementary Data 7

Paper: PMC10319804 (part 6 of 6)
